Paper: PMC12272094
Gene lists read by software from the paper's tables and supplementary files (Rummagene). Names were converted to human gene symbols, whatever the organism studied; row order is not kept.

Column: CN-23-9-1060.nxml-Table_6-Protein
Genes (27): ALOX12, ALOX15, BAD, BCL2L1, CDK1, CHEK1, CHEK2, CTNNB1, CXCR2, EGFR, ERN1, GSK3B, HSP90AA1, IKBKB, NOS2, NOX4, PLAU, PRKACA, PRKCA, PRKCB, PRKCD, PRKCZ, PTGS1, PTGS2, RARA, RELA, ROCK2
